Gene lists read by software from the paper's tables and supplementary files (Rummagene). Names were converted to human gene symbols, whatever the organism studied; row order is not kept.

Genes (524): ABCB1, ABCC4, ABCD3, ABHD4, ABRAXAS2, ACAP2, ACBD3, ACER3, ACKR3, ACSL1, ACTR3, ADI1, AFG3L2, AFTPH, AGFG1, AHCYL1, AHSA1, AIDA, AIFM2, AIRIM, AK4, AKR1B10, AKR1C1, AKR1C2, AKR1C3, ALDH1L2, ALDH2, AMFR, ANKRD42, ANXA5, ANXA7, AP3S2, ARCN1, ARFGEF1, ARL5A, ARL8B, ARPC2, ARRDC4, ASAP2, ASF1A, ASNS, ASPH, ATMIN, ATP10D, ATP11B, ATP1A3, ATXN10, AVEN, B3GALNT2, B4GALNT1, BACH1, BAG2, BAG3, BCAP31, BCL2L13, BLTP3B, BMP6, BPNT2, BRAP, BRD7, BTBD10, C22orf23, CALU, CANX, CARS1, CBFB, CBR1, CCDC47, CCDC59, CCSAP, CCT5, CCT6A, CCT7, CD44, CDC123, CEBPG, CEP20, CEP290, CEP85, CFAP97, CLCC1, CLIC4, CLINT1, CLIP1, CLIP4, CLU, CMAS, CMPK1, CORO1C, CSDE1, CSGALNACT2, CSNK1A1, CSNK1G3, CSNK2A2, CTBS, CTNNBL1, CTSL, CUL1, CUL2, CUL3, DCPH1, DCTN4, DDX21, DENR, DESI1, DESI2, DGKG, DKC1, DNAJA1, DNAJB11, DNAJB4, DNAJB9, DNAJC10, DNAJC3, DNAJC7, DNTTIP2, DYNC1LI1, E2F6, EARS2, EDEM3, EID3, EIF2A, EIF2S2, EIF3D, EIF3J, EIF4G2, EIF5, ENOX2, ENTPD7, EPB41L4B, EPDR1, ERI1, ERO1A, ERP44, ESF1, ETF1, ETFDH, ETV5, EXOSC3, F2RL2, FAF2, FAM91A1, FBXO28, FBXO30, FBXW10, FECH, FERMT2, FKBP14, FNDC3A, FOSL1, FTH1, FTL, FUBP3, FXR1, FXR2, FYTTD1, G6PD, GABARAPL1, GABPB1, GALNT1, GARS1, GBE1, GCLC, GCLM, GFM1, GFPT1, GFPT2, GGNBP2, GHITM, GLA, GNA13, GNAI3, GNPDA1, GOLGA4, GOLM2, GPAT3, GPATCH2L, GPHRA, GSR, GTF2E2, GTF3C3, HBS1L, HKDC1, HMOX1, HPD, HSP90AB1, HSP90B1, HSPA13, HSPA4, HSPA5, HSPA8, HSPA9, HSPB8, HTATIP2, IDE, IDH3A, IDS, IFRD1, IKBKG, IL27RA, IL6R, ISY1, ITCH, KCMF1, KCTD20, KEAP1, KIAA0232, KIAA1191, KIF14, KIF21A, KIF2A, KIF3B, KIF5B, KPNA1, KPNA4, KTN1, LIFR, LMAN1, LPGAT1, LRP12, LRP8, LRRFIP2, LSG1, LYAR, M6PR, MAFG, MAK16, MAN1A2, MANF, MAP1A, MAP2, MAPK6, MAPRE1, MARS1, MCUR1, ME1, MEF2A, MERTK, METAP2, MFAP3, MFSD12, MGST1, MICU2, MIER3, MLH3, MORC4, MORF4L1, MRNIP, MRPS30, MSANTD3, MSN, MTDH, MTHFD2, MTIF2, MTMR12, MTPN, MYC, NAA30, NAA50, NARS1, NBN, NCKAP1, NCOA3, NCOA7, NECAB3, NEK4, NFE2L2, NIPA2, NLN, NOAZFP, NOCT, NOL10, NOLC1, NQO1, NQO2, NR0B1, NRCAM, NRG1, NSUN2, NSUN3, NUCB2, NUCLEOLIN, NUFIP2, NUMB, NUP153, NUP43, NXPE3, ODC1, OPA1, OSBPL11, OSGIN1, OTULIN, OXCT1, PACC1, PAFAH1B2, PAPOLA, PDIA3, PEA15, PELO, PEX19, PGD, PGGT1B, PHAX, PHC1, PIP5K1A, PIR, PITHD1, PITPNB, PLAA, PNPLA8, PPIL4, PPM1B, PPP1R15A, PPP2CA, PPP2CB, PPP3R1, PPP4R3B, PPT1, PRDX1, PRDX6, PREPL, PRKAR1A, PRKCI, PRPF18, PRPF40A, PSMC1, PSMD11, PSMD12, PTDSS1, PTP4A2, RAB10, RAB14, RAB18, RAB1A, RAB21, RAB5IF, RABEP1, RANBP9, RARS1, RB1CC1, RBM19, RBM27, RCN1, REPS1, RFFL, RFLNB, RGS20, RIMOC1, RIT1, RNF10, RNF11, RNF216, RNF6, RNF8, RPAP3, RPL7L1, RPS6KB1, RPS6KC1, RRAGD, RRAS2, RTN4, RUSC2, RWDD2B, RXYLT1, SAMD8, SARAF, SCCPDH, SCFD1, SDCBP, SDE2, SEC23B, SEH1L, SEL1L3, SENP2, SERINC3, SERP1, SERPINE2, SET, SFMBT1, SGTB, SHC1, SLC12A8, SLC16A1, SLC16A7, SLC1A4, SLC1A5, SLC25A32, SLC30A5, SLC30A6, SLC35F2, SLC38A6, SLC39A14, SLC39A6, SLC3A2, SLC41A2, SLC48A1, SLC6A15, SLC7A11, SLC7A5, SLCO2B1, SLTM, SLU7, SMG8, SNAPC3, SNW1, SPANXA2, SPART, SPATS2, SPCS2, SPP1, SPTY2D1, SPX, SQSTM1, SRP54, SRP72, SRPRB, SRPX2, SRXN1, SSB, SSR1, STARD7, STAU2, STIP1, STK24, STK40, STRN3, STT3B, STX3, STYK1, SUCO, SULT1A1, SUPV3L1, SUZ12, SYNJ2, SYT2, TAF4B, TAF5, TALDO1, TARS1, TBK1, TFE3, TFRC, TGS1, TICAM2, TIMM17A, TLK2, TLR1, TM9SF2, TM9SF3, TMBIM6, TMED10, TMED2, TMED5, TMED7, TMEM168, TMEM209, TMEM33, TMEM39A, TMEM87A, TMOD3, TMT1B, TMTC1, TNFRSF12A, TNFRSF1A, TNIP3, TOMM34, TOR1AIP2, TOR1B, TRIB3, TRIM16, TRIM4, TRIM44, TRIM54, TSR1, TTC17, TUBA4A, TUBB3, TVP23C, TWSG1, TXNRD1, TYW3, UBC, UBE2K, UBQLN1, UCK2, UGDH, UNKL, USO1, USP10, USP38, USP46, UTP15, VAMP7, VDAC1, VDAC2, VEZT, VPS35, VPS41, VPS54, WARS1, WASHC2A, WASHC2C, WDR26, WDR43, WWP1, XPOT, YARS1, YES1, YIPF6, YME1L1, YWHAB, ZBTB20, ZBTB41, ZDHHC18, ZEB1, ZNF148, ZNF189, ZNF426, ZNF678, ZNF697, ZNG1B, ZPR1, ZRANB2, ZZZ3
Column: mmc2.xlsx-Gene_list-NRF2_target

Genes (200): ABCA1, ACKR3, AREG, ATF3, ATP2B1, B4GALT1, B4GALT5, BCL2A1, BCL3, BCL6, BHLHE40, BIRC2, BIRC3, BMP2, BTG1, BTG2, BTG3, CCL2, CCL20, CCL4, CCL5, CCN1, CCND1, CCNL1, CCRL2, CD44, CD69, CD80, CD83, CDKN1A, CEBPB, CEBPD, CFLAR, CLCF1, CSF1, CSF2, CXCL1, CXCL10, CXCL11, CXCL2, CXCL3, CXCL6, DENND5A, DNAJB4, DRAM1, DUSP1, DUSP2, DUSP4, DUSP5, EDN1, EFNA1, EGR1, EGR2, EGR3, EHD1, EIF1, ETS2, F2RL1, F3, FJX1, FOS, FOSB, FOSL1, FOSL2, FUT4, G0S2, GADD45A, GADD45B, GCH1, GEM, GFPT2, GPR183, HBEGF, HES1, ICAM1, ICOSLG, ID2, IER2, IER3, IER5, IFIH1, IFIT2, IFNGR2, IL12B, IL15RA, IL18, IL1A, IL1B, IL23A, IL6, IL6ST, IL7R, INHBA, IRF1, IRS2, JAG1, JUN, JUNB, KDM6B, KLF10, KLF2, KLF4, KLF6, KLF9, KYNU, LAMB3, LDLR, LIF, LITAF, MAFF, MAP2K3, MAP3K8, MARCKS, MCL1, MSC, MXD1, MYC, NAMPT, NFAT5, NFE2L2, NFIL3, NFKB1, NFKB2, NFKBIA, NFKBIE, NINJ1, NR4A1, NR4A2, NR4A3, OLR1, PANX1, PDE4B, PDLIM5, PER1, PFKFB3, PHLDA1, PHLDA2, PLAU, PLAUR, PLEK, PLK2, PLPP3, PMEPA1, PNRC1, PPP1R15A, PTGER4, PTGS2, PTPRE, PTX3, RCAN1, REL, RELA, RELB, RHOB, RIGI, RIPK2, RNF19B, SAT1, SDC4, SERPINB2, SERPINB8, SERPINE1, SGK1, SIK1, SLC16A6, SLC2A3, SLC2A6, SMAD3, SNN, SOCS3, SOD2, SPHK1, SPSB1, SQSTM1, STAT5A, TANK, TAP1, TGIF1, TIPARP, TLR2, TNC, TNF, TNFAIP2, TNFAIP3, TNFAIP6, TNFAIP8, TNFRSF9, TNFSF9, TNIP1, TNIP2, TRAF1, TRIB1, TRIP10, TSC22D1, TUBB2A, VEGFA, YRDC, ZBTB10, ZC3H12A, ZFP36
Column: mmc2.xlsx-Gene_list-NF-kB_target

Genes (49): ABCC1, ATOX1, CAT, CDKN2D, EGLN2, ERCC2, FES, FTL, G6PD, GCLC, GCLM, GLRX, GLRX2, GPX3, GPX4, GSR, HHEX, HMOX2, IPCEF1, JUNB, LAMTOR5, LSP1, MBP, MGST1, MPO, MSRA, NDUFA6, NDUFB4, NDUFS2, NQO1, OXSR1, PDLIM1, PFKP, PRDX1, PRDX2, PRDX4, PRDX6, PRNP, PTPA, SBNO2, SCAF4, SELENOS, SOD1, SOD2, SRXN1, STK25, TXN, TXNRD1, TXNRD2
Column: mmc2.xlsx-Gene_list-oxidative_stress_responsive

Genes (58): ABCC1, ACACA, ACO1, ACSF2, ACSL3, ACSL4, AKT1, ALOX15, CARS1, CBS, CDKN1A, CHAC1, CISD1, CS, DPP4, EMC2, FABP5, FADS2, FANCD2, FDFT1, FTH1, FTL, G6PD, GCLC, GLS2, GOT1, GPX4, HMGCR, HMOX1, HSBP1, HSPA5, HSPB1, IREB2, KEAP1, LOX, LPCAT3, MT1G, NCOA4, NFE2L2, NFS1, NOX1, NOX4, NQO1, PEBP1, PGD, PHKG2, PRDX3, PTGS2, RPL8, SAT1, SLC1A5, SLC40A1, SLC7A11, SQLE, STEAP3, TF, TFRC, ZEB1
Column: mmc2.xlsx-Ferroptosis-related_gene-Symbol

Genes (59): ABCC1, ACACA, ACO1, ACSF2, ACSL3, ACSL4, AKR1C1, AKT1, ALOX15, CARS1, CBS, CDKN1A, CHAC1, CISD1, CS, DPP4, EMC2, FABP5, FADS2, FANCD2, FDFT1, FTH1, FTL, G6PD, GCLC, GLS2, GOT1, GPX4, HMGCR, HMOX1, HSBP1, HSPA5, HSPB1, IREB2, KEAP1, LOX, LPCAT3, MT1G, NCOA4, NFE2L2, NFS1, NOX1, NOX4, NQO1, PEBP1, PGD, PHKG2, PRDX3, PTGS2, RPL8, SAT1, SLC1A5, SLC40A1, SLC7A11, SQLE, STEAP3, TF, TFRC, ZEB1
Column: mmc2.xlsx-Ferroptosis-related_gene-ENSG_stable

Genes (939): AADAC, ABCA8, ABCA9, ABCC9, ABHD8, ABR, ACBD7, ACE, ACE2, ACER2, ACHE, ACTR1B, ACY3, ADAMTS1, ADAMTS19, ADAMTS3, ADAMTS5, ADAP1, ADAT3, ADCY5, ADCYAP1, ADGRA2, ADGRD1, ADGRG1, ADGRV1, ADH1C, ADORA1, ADRA2C, ADSS1, AEBP1, AFF2, AFM, AFP, AGR3, AIF1L, AJUBA, AK7, AKAP3, AKR1D1, ALB, ALDH1A2, ALDH1L2, ALPG, ALPI, ALPL, AMHR2, AMOT, ANGPT2, ANGPTL2, ANGPTL4, ANKRD40CL, ANO1, ANO3, ANTXR1, ANXA1, ANXA13, APBA1, APOA4, APOBEC3F, ARHGAP24, ARHGAP9, ARL6IP6, ARMCX1, ARMCX2, ASPHD1, ATP10D, ATP1B2, ATP2A3, ATP8B3, ATRNL1, AVPR1A, B3GALT2, B3GNT5, B3GNT7, B4GALNT2, BAHCC1, BAIAP3, BARX1, BAZ2B, BCAM, BCL11A, BCL2L14, BDH1, BEX1, BEX2, BFSP1, BGN, BMP4, BMP6, BNIP5, BOC, BRME1, BSPRY, BTN3A3, C12orf57, C14orf132, C1QTNF1, C1orf116, C1orf21, C1orf210, C2CD4A, C2CD4B, C2CD4C, C2orf15, C3orf70, C3orf80, C7, C7orf78, C9orf40, CA11, CA13, CA4, CA8, CACHD1, CACNA1G, CACNA1H, CACNB4, CAGE1, CAMSAP3, CARMIL2, CBR4, CCDC141, CCDC154, CCDC183, CCDC8, CCDC80, CCN3, CCN6, CCNG2, CCSER1, CCT6B, CD300LF, CD55, CDC42BPG, CDC50B, CDCP1, CDH17, CDH23, CDH24, CDHR5, CDKN1C, CDKN2AIP, CDS1, CDX2, CDYL2, CEACAM6, CEBPD, CELF5, CELSR3, CENPU, CFAP20DC, CFAP263, CFAP91, CFD, CFHR5, CGA, CHGB, CHI3L1, CHRM1, CHRM4, CHST6, CKB, CLDN3, CLDN7, CLEC18B, CLEC2B, CLIC5, CLTRN, CNGB3, CNNM4, CNR1, CNTFR, CNTLN, CNTN1, COA5, COBLL1, COL12A1, COL14A1, COL1A2, COL26A1, COL2A1, COL4A1, COL5A2, COL6A1, COL8A2, COL9A3, COLGALT2, COMP, COPZ2, CPA2, CPE, CPLX1, CRABP2, CRACDL, CRACR2B, CRB3, CREB3L1, CREG2, CRISPLD1, CRTC1, CRYBG1, CSGALNACT2, CT83, CTBP2, CTH, CTNND2, CTSE, CTSV, CUX2, CXXC4, CYB561, CYBRD1, CYGB, CYP11A1, CYP2W1, CYP4V2, CYRIA, DACH1, DACT2, DACT3, DBP, DCHS1, DDIT4L, DDX43, DENND1C, DEPTOR, DGKA, DHRS2, DHRS4, DHRS4L2, DIO3, DIRAS1, DISP2, DLG2, DLGAP3, DLK1, DLL4, DMKN, DNAH11, DNAH2, DNAH3, DNM1, DPF3, DPYSL5, DSC2, DSC3, DSE, DSG2, DUOX2, DUOXA2, DUSP19, DUSP2, DZIP1, EBF4, ECEL1, ECM2, EDARADD, EDNRB, EEF1A2, EFEMP1, EFHB, EFNB3, EGF, EGFLAM, EGLN3, EHF, ELF5, EML6, EMX1, ENDOV, ENPP3, ENPP4, ENPP5, ENTPD8, EPCAM, EPHA6, EPHB2, EPOR, EPS8L1, EPSTI1, EPYC, ERBB4, ESRP1, ETV1, EXPH5, FABP1, FAHD2B, FAM111A, FAM111B, FAM117A, FAM20C, FAM3B, FAM43B, FAT3, FBN1, FBXO27, FCGRT, FERMT1, FGD3, FHIP1A, FIBIN, FIGNL2, FKBP14, FLRT2, FMN1, FMOD, FNDC10, FOLH1, FOLR1, FOSB, FOXE1, FOXL2, FOXL2NB, FRZB, FUT2, FZD2, FZD7, FZD8, GABRA4, GABRB1, GABRG1, GALNT12, GALNT13, GALNT16, GALNT3, GALNT5, GALNT6, GALR2, GASK1B, GATA6, GBP3, GC, GCA, GCNT1, GFOD1, GFRA1, GFY, GLP1R, GLS, GMPR2, GNG7, GP1BA, GPC1, GPC4, GPER1, GPNMB, GPR137C, GPR153, GPR155, GPR161, GPRC5A, GPSM1, GPX2, GPX8, GRIN2D, GSTA1, GSTA2, GUCY1A2, GUCY2C, H1-2, H1-3, H2AC11, H2AC13, H2AC16, H2AC17, H2AC20, H2AC4, H2AC6, H2AC8, H2AJ, H2BC11, H2BC12, H2BC15, H2BC17, H2BC21, H2BC4, H2BC5, H2BC6, H2BC7, H2BC8, H2BC9, H3C10, H3C2, H3C3, H3C6, H4C12, H4C14, H4C16, H4C2, H4C5, H4C8, HAP1, HAPLN3, HCLS1, HCN2, HDAC9, HELZ2, HEPACAM2, HEPH, HERC5, HERC6, HES2, HES7, HHLA2, HLA-B, HLA-C, HLA-DMB, HMGCS2, HOXA11, HOXA13, HOXA3, HOXA7, HOXB3, HOXB7, HOXB9, HOXC12, HOXD4, HPN, HRG, HS3ST3A1, HSD17B14, HSD17B2, HSPA2, HTRA1, ICA1, ICA1L, ICAM5, ICOSLG, IFI6, IFIH1, IGFBP3, IGSF10, IGSF11, IHH, IL7, INAFM2, INHA, INHBE, INPP5J, IQCN, IQSEC2, IRX3, IRX5, ISX, ITGA3, ITGB4, ITGB8, ITIH5, IYD, JAG2, JUND, KAZALD1, KCNH7, KCNH8, KCNJ14, KCNJ3, KCNJ8, KCNK13, KCNMB4, KIAA0040, KIF5C, KLC3, KLHL3, KLKB1, KNG1, KREMEN2, L3MBTL3, LAMB3, LAMC2, LAMP3, LARGE2, LBH, LBX2, LDAF1, LDLRAD4, LEFTY1, LGALS14, LGALS2, LGALS3, LHX9, LIN28A, LINGO1, LIPH, LMAN2L, LMTK1, LMTK3, LOX, LPAR2, LRATD2, LRP1B, LRP2, LRRC3, LRRC31, LRRCC1, LRRN4, LSAMP, LSR, LTBP4, LY75, LYPD6, LYPD6B, MACC1, MAFA, MAGEA9B, MAGEB2, MAL2, MALRD1, MANEAL, MAP3K10, MAP7, MAPK13, MAPK8IP2, MARCHF9, MARK1, MARVELD3, MAST1, MATN2, MBOAT4, MCF2L, MCF2L2, MCOLN2, MCOLN3, MDFI, MDGA1, MDGA2, MED12L, MEGF10, MEIOC, MEIS3, MELTF, MEOX2, MEP1A, MGAT4A, MISP, MLKL, MMP14, MMP16, MN1, MOXD1, MPLKIP, MRC2, MRPL30, MUC13, MX1, MYCL, MYEF2, MYH4, MYO1G, MYO7B, N4BP3, NAALAD2, NAALADL2, NAV1, NAV3, NDRG1, NDRG4, NDST3, NEB, NEU4, NFATC4, NGFR, NHERF4, NID2, NIPAL1, NKX2-3, NKX6-2, NLGN2, NMI, NOTCH1, NOTCH3, NOX1, NPDC1, NPFFR2, NPL, NPTX1, NPTX2, NPTXR, NPW, NR4A2, NR4A3, NRARP, NRK, NRXN3, NT5E, NT5M, NTS, NUDT14, NYNRIN, OAS3, OCEL1, ODAM, OLFM2, OLFML1, OLR1, OR2B6, OR8G5, OSBP2, OSBPL1A, OSR2, OVOL2, OXCT1, PAK5, PANX2, PARP14, PAX6, PCDH17, PCDHA3, PCDHB10, PCDHB11, PCDHB12, PCDHB13, PCDHB14, PCDHB16, PCDHB5, PCDHB6, PCDHB9, PCDHGA1, PCDHGA10, PCDHGA2, PCDHGA3, PCDHGA4, PCDHGA5, PCDHGA6, PCDHGB2, PCDHGB3, PCDHGC3, PCLO, PCP4L1, PCSK4, PCYT1B, PDE1A, PDE4B, PDGFRA, PDGFRB, PDK2, PDX1, PDXP, PDZRN3, PERCC1, PGBD5, PHETA2, PI3, PIERCE1, PIP5K1B, PITX2, PKDCC, PKIA, PLA1A, PLA2G4A, PLAAT4, PLAAT5, PLEKHN1, PLPPR3, PLPPR4, PLSCR4, PNPLA4, PPARGC1A, PPP1R13L, PPP1R14A, PPP1R14C, PPP1R1A, PPP1R1C, PPP1R26, PPP1R3A, PPP1R3E, PPP1R3F, PRDM1, PRDM13, PRDM16, PRDM6, PRKAR1B, PRKAR2B, PRKCZ, PROB1, PROZ, PRPH, PRR15, PRR15L, PRRG2, PRRG4, PRRX1, PRRX2, PRSS3, PRXL2B, PSD, PSMB8, PSMB9, PSPN, PTGER4, PTGS2, PTPRS, PTX3, PUDP, RAB11FIP4, RAB17, RAB37, RAB43, RABAC1, RAMP1, RANBP3L, RARG, RASL10B, RASL11A, RASSF5, RAVER2, RBBP9, RBM43, RBP1, RBP2, RCAN2, REEP1, REEP6, RETREG1, RFLNB, RFX6, RHBDL3, RHOH, RHPN1, RIMKLB, RIPPLY3, RNF112, RNF125, RNF208, ROBO2, ROR1, RORA, RPGRIP1, RPL10L, RPL17-C18orf32, RRBP1, RTN4R, RYR1, SACK1B, SACK1E, SAMD9, SATB2, SBK1, SCD5, SCEL, SCIN, SCN7A, SCN8A, SCUBE2, SCUBE3, SDR42E1, SEC14L5, SECTM1, SELL, SEMA3B, SEMA3F, SERPINA5, SERPINI1, SEZ6L2, SFRP5, SGK1, SHD, SHH, SHISA8, SI, SIAE, SIMC1, SLAIN1, SLC15A3, SLC17A8, SLC1A1, SLC22A31, SLC26A3, SLC29A4, SLC2A14, SLC2A2, SLC2A3, SLC30A2, SLC30A3, SLC34A2, SLC34A3, SLC38A5, SLC39A4, SLC3A1, SLC45A4, SLC46A3, SLC49A4, SLC5A3, SLC6A11, SLC6A12, SLC6A14, SLC6A19, SLC6A4, SLC7A7, SLC7A8, SLCO1B1, SLCO1B3, SLCO2A1, SLIT2, SLITRK3, SLPI, SMARCA2, SMIM10L2B, SNAI3, SNCA, SNCAIP, SNRPB2, SOSTDC1, SPAG1, SPATA17, SPIN4, SPINT2, SPOCK2, SPSB4, SPTBN1, SPTBN5, SPX, SRRM3, SSTR1, SSTR2, ST3GAL6, ST6GALNAC1, ST6GALNAC2, STAT4, STKLD1, STOX2, STS, STXBP6, STYK1, SUSD5, SVOPL, SYCP2, SYNE2, SYTL1, TACR3, TBX1, TCEA2, TCEAL3, TCF7L1, TCN1, TEAD2, TEX19, TFEC, TFF1, TFF2, TFF3, TFPI2, TG, TGFBR3L, THSD7A, TIGIT, TJP3, TLCD2, TLE2, TLL1, TLR3, TLR6, TM4SF20, TM7SF2, TMC4, TMEM102, TMEM121B, TMEM151A, TMEM200A, TMEM38A, TMEM45A, TMEM45B, TMEM52B, TMEM63C, TMEM86A, TMOD1, TMPRSS2, TMPRSS6, TNFRSF14, TNFSF15, TNN, TP53INP1, TPGS1, TRABD2A, TREH, TRERF1, TREX2, TRHDE, TRIM2, TRIM31, TRIM36, TRPC1, TRPM2, TSGA10, TSPAN10, TSPAN13, TSPEAR, TSPYL2, TST, TTC39B, TTC9, TTR, TUB, TUBA1A, TUBB4A, TUBB8B, TXNDC16, TXNRD3, UBE2L6, UCP1, UGT1A4, UGT1A6, UGT2B15, UGT2B17, UGT8, UNC50, UNC5B, UPK1B, USH1C, UTS2R, VASH1, VDR, VEPH1, VILL, VWA5B2, VWDE, WDR31, WNT11, WWC3, XIRP2, XKRX, YBX2, ZFHX2, ZFP41, ZIC4, ZNF114, ZNF165, ZNF219, ZNF223, ZNF280A, ZNF358, ZNF385B, ZNF554, ZNF585B, ZNF610, ZNF703, ZNF846, ZNF853, ZSCAN18, ZSWIM4
Column: mmc3.xlsx-Suppl_data_2-input; mmc3.xlsx-Suppl_data_2-target

Genes (942): AADAC, ABCA8, ABCA9, ABCC9, ABHD8, ABR, ACBD7, ACE, ACE2, ACER2, ACHE, ACTR1B, ACY3, ADAMTS1, ADAMTS19, ADAMTS3, ADAMTS5, ADAP1, ADAT3, ADCY5, ADCYAP1, ADGRA2, ADGRD1, ADGRG1, ADGRV1, ADH1C, ADORA1, ADRA2C, ADSS1, AEBP1, AFF2, AFM, AFP, AGR3, AIF1L, AJUBA, AK7, AKAP3, AKR1D1, ALB, ALDH1A2, ALDH1L2, ALPG, ALPI, ALPL, AMHR2, AMOT, ANGPT2, ANGPTL2, ANGPTL4, ANKRD40CL, ANO1, ANO3, ANTXR1, ANXA1, ANXA13, APBA1, APOA4, APOBEC3F, ARHGAP24, ARHGAP9, ARL6IP6, ARMCX1, ARMCX2, ASPHD1, ATP10D, ATP1B2, ATP2A3, ATP8B3, ATRNL1, AVPR1A, B3GALT2, B3GNT5, B3GNT7, B4GALNT2, BAHCC1, BAIAP3, BARX1, BAZ2B, BCAM, BCL11A, BCL2L14, BDH1, BEX1, BEX2, BFSP1, BGN, BMP4, BMP6, BNIP5, BOC, BRME1, BSPRY, BTN3A3, C12orf57, C14orf132, C1QTNF1, C1orf116, C1orf21, C1orf210, C2CD4A, C2CD4B, C2CD4C, C2orf15, C3orf70, C3orf80, C7, C7orf78, C9orf40, CA11, CA13, CA4, CA8, CACHD1, CACNA1G, CACNA1H, CACNB4, CAGE1, CAMSAP3, CARMIL2, CBR4, CCDC141, CCDC154, CCDC183, CCDC8, CCDC80, CCN3, CCN6, CCNG2, CCSER1, CCT6B, CD300LF, CD55, CDC42BPG, CDC50B, CDCP1, CDH17, CDH23, CDH24, CDHR5, CDKN1C, CDKN2AIP, CDS1, CDX2, CDYL2, CEACAM6, CEBPD, CELF5, CELSR3, CENPU, CFAP20DC, CFAP263, CFAP91, CFD, CFHR5, CGA, CHGB, CHI3L1, CHRM1, CHRM4, CHST6, CKB, CLDN3, CLDN7, CLEC18B, CLEC2B, CLIC5, CLTRN, CNGB3, CNNM4, CNR1, CNTFR, CNTLN, CNTN1, COA5, COBLL1, COL12A1, COL14A1, COL1A2, COL26A1, COL2A1, COL4A1, COL5A2, COL6A1, COL8A2, COL9A3, COLGALT2, COMP, COPZ2, CPA2, CPE, CPLX1, CRABP2, CRACDL, CRACR2B, CRB3, CREB3L1, CREG2, CRISPLD1, CRTC1, CRYBG1, CSGALNACT2, CT83, CTBP2, CTH, CTNND2, CTSE, CTSV, CUX2, CXXC4, CYB561, CYBRD1, CYGB, CYP11A1, CYP2W1, CYP4V2, CYRIA, DACH1, DACT2, DACT3, DBP, DCHS1, DDIT4L, DDX43, DENND1C, DEPTOR, DGKA, DHRS2, DHRS4, DHRS4L2, DIO3, DIRAS1, DISP2, DLG2, DLGAP3, DLK1, DLL4, DMKN, DNAH11, DNAH2, DNAH3, DNM1, DPF3, DPYSL5, DSC2, DSC3, DSE, DSG2, DUOX2, DUOXA2, DUSP19, DUSP2, DZIP1, EBF4, ECEL1, ECM2, EDARADD, EDNRB, EEF1A2, EFEMP1, EFHB, EFNB3, EGF, EGFLAM, EGLN3, EHF, ELF5, EML6, EMX1, ENDOV, ENPP3, ENPP4, ENPP5, ENTPD8, EPCAM, EPHA6, EPHB2, EPOR, EPS8L1, EPSTI1, EPYC, ERBB4, ESRP1, ETV1, EXPH5, FABP1, FAHD2B, FAM111A, FAM111B, FAM117A, FAM20C, FAM3B, FAM43B, FAT3, FBN1, FBXO27, FCGRT, FERMT1, FGD3, FHIP1A, FIBIN, FIGNL2, FKBP14, FLRT2, FMN1, FMOD, FNDC10, FOLH1, FOLR1, FOSB, FOXE1, FOXL2, FOXL2NB, FRZB, FUT2, FZD2, FZD7, FZD8, GABRA4, GABRB1, GABRG1, GALNT12, GALNT13, GALNT16, GALNT3, GALNT5, GALNT6, GALR2, GASK1B, GATA6, GBP3, GC, GCA, GCNT1, GFOD1, GFRA1, GFY, GLP1R, GLS, GMPR2, GNG7, GP1BA, GPC1, GPC4, GPER1, GPNMB, GPR137C, GPR153, GPR155, GPR161, GPRC5A, GPSM1, GPX2, GPX8, GRIN2D, GSTA1, GSTA2, GUCY1A2, GUCY2C, H1-2, H1-3, H2AC11, H2AC13, H2AC16, H2AC17, H2AC20, H2AC4, H2AC6, H2AC8, H2AJ, H2BC11, H2BC12, H2BC15, H2BC17, H2BC21, H2BC4, H2BC5, H2BC6, H2BC7, H2BC8, H2BC9, H3C10, H3C2, H3C3, H3C6, H4C12, H4C14, H4C16, H4C2, H4C5, H4C8, HAP1, HAPLN3, HCLS1, HCN2, HDAC9, HELZ2, HEPACAM2, HEPH, HERC5, HERC6, HES2, HES7, HFE, HHLA2, HLA-B, HLA-C, HLA-DMB, HMGCS2, HOXA11, HOXA13, HOXA3, HOXA7, HOXB3, HOXB7, HOXB9, HOXC12, HOXD4, HPN, HRG, HS3ST3A1, HSD17B14, HSD17B2, HSPA2, HTRA1, ICA1, ICA1L, ICAM5, ICOSLG, IFI6, IFIH1, IGFBP3, IGSF10, IGSF11, IHH, IL7, INAFM2, INHA, INHBE, INPP5J, IQCN, IQSEC2, IRX3, IRX5, ISX, ITGA3, ITGB4, ITGB8, ITIH5, IYD, JAG2, JUND, KAZALD1, KCNH7, KCNH8, KCNJ14, KCNJ3, KCNJ8, KCNK13, KCNMB4, KIAA0040, KIF5C, KLC3, KLHL3, KLKB1, KNG1, KREMEN2, L3MBTL3, LAMB3, LAMC2, LAMP3, LARGE2, LBH, LBX2, LDAF1, LDLRAD4, LEFTY1, LGALS14, LGALS2, LGALS3, LHX9, LIN28A, LINGO1, LIPH, LMAN2L, LMTK1, LMTK3, LOX, LPAR2, LRATD2, LRP1B, LRP2, LRRC3, LRRC31, LRRCC1, LRRN4, LSAMP, LSR, LTBP4, LY75, LYPD6, LYPD6B, MACC1, MAFA, MAGEA9B, MAGEB2, MAL2, MALRD1, MANEAL, MAP3K10, MAP7, MAPK13, MAPK8IP2, MARCHF9, MARK1, MARVELD3, MAST1, MATN2, MBOAT4, MCF2L, MCF2L2, MCOLN2, MCOLN3, MDFI, MDGA1, MDGA2, MED12L, MEGF10, MEIOC, MEIS3, MELTF, MEOX2, MEP1A, MGAT4A, MISP, MLKL, MMP14, MMP16, MN1, MOXD1, MPLKIP, MRC2, MRPL30, MUC13, MX1, MYCL, MYEF2, MYH4, MYO1G, MYO7B, N4BP3, NAALAD2, NAALADL2, NAV1, NAV3, NDRG1, NDRG4, NDST3, NEB, NEU4, NFATC4, NGFR, NHERF4, NID2, NIPAL1, NKX2-3, NKX6-2, NLGN2, NMI, NOTCH1, NOTCH3, NOX1, NPDC1, NPFFR2, NPL, NPTX1, NPTX2, NPTXR, NPW, NR4A2, NR4A3, NRARP, NRK, NRXN3, NT5E, NT5M, NTS, NUDT14, NYNRIN, OAS3, OCEL1, ODAM, OLFM2, OLFML1, OLR1, OR2B6, OR8G5, OSBP2, OSBPL1A, OSR2, OVOL2, OXCT1, PAK5, PAK6, PANX2, PARP14, PAX6, PCDH17, PCDHA3, PCDHB10, PCDHB11, PCDHB12, PCDHB13, PCDHB14, PCDHB16, PCDHB5, PCDHB6, PCDHB9, PCDHGA1, PCDHGA10, PCDHGA2, PCDHGA3, PCDHGA4, PCDHGA5, PCDHGA6, PCDHGB2, PCDHGB3, PCDHGC3, PCLO, PCP4L1, PCSK4, PCYT1B, PDE1A, PDE4B, PDGFRA, PDGFRB, PDK2, PDX1, PDXP, PDZRN3, PERCC1, PGBD5, PHETA2, PI3, PIERCE1, PIP5K1B, PITX2, PKDCC, PKIA, PLA1A, PLA2G4A, PLAAT4, PLAAT5, PLEKHN1, PLPPR3, PLPPR4, PLSCR4, PNPLA4, PPARGC1A, PPP1R13L, PPP1R14A, PPP1R14C, PPP1R1A, PPP1R1C, PPP1R26, PPP1R3A, PPP1R3E, PPP1R3F, PRDM1, PRDM13, PRDM16, PRDM6, PRKAR1B, PRKAR2B, PRKCZ, PROB1, PROZ, PRPH, PRR15, PRR15L, PRRG2, PRRG4, PRRX1, PRRX2, PRSS3, PRXL2B, PSD, PSMB8, PSMB9, PSPN, PTGER4, PTGS2, PTPRS, PTX3, PUDP, RAB11FIP4, RAB17, RAB37, RAB43, RABAC1, RAMP1, RANBP3L, RARG, RASL10B, RASL11A, RASSF5, RAVER2, RBBP9, RBM43, RBP1, RBP2, RCAN2, REEP1, REEP6, RETREG1, RFLNA, RFLNB, RFX6, RHBDL3, RHOH, RHPN1, RIMKLB, RIPPLY3, RNF112, RNF125, RNF208, ROBO2, ROR1, RORA, RPGRIP1, RPL10L, RPL17-C18orf32, RRBP1, RTN4R, RYR1, SACK1B, SACK1E, SAMD9, SATB2, SBK1, SCD5, SCEL, SCIN, SCN7A, SCN8A, SCUBE2, SCUBE3, SDR42E1, SEC14L5, SECTM1, SELL, SEMA3B, SEMA3F, SERPINA5, SERPINI1, SEZ6L2, SFRP5, SGK1, SHD, SHH, SHISA8, SI, SIAE, SIMC1, SLAIN1, SLC15A3, SLC17A8, SLC1A1, SLC22A31, SLC26A3, SLC29A4, SLC2A14, SLC2A2, SLC2A3, SLC30A2, SLC30A3, SLC34A2, SLC34A3, SLC38A5, SLC39A4, SLC3A1, SLC45A4, SLC46A3, SLC49A4, SLC5A3, SLC6A11, SLC6A12, SLC6A14, SLC6A19, SLC6A4, SLC7A7, SLC7A8, SLCO1B1, SLCO1B3, SLCO2A1, SLIT2, SLITRK3, SLPI, SMARCA2, SMIM10L2B, SNAI3, SNCA, SNCAIP, SNRPB2, SOSTDC1, SPAG1, SPATA17, SPIN4, SPINT2, SPOCK2, SPSB4, SPTBN1, SPTBN5, SPX, SRRM3, SSTR1, SSTR2, ST3GAL6, ST6GALNAC1, ST6GALNAC2, STAT4, STKLD1, STOX2, STS, STXBP6, STYK1, SUSD5, SVOPL, SYCP2, SYNE2, SYTL1, TACR3, TBX1, TCEA2, TCEAL3, TCF7L1, TCN1, TEAD2, TEX19, TFEC, TFF1, TFF2, TFF3, TFPI2, TG, TGFBR3L, THSD7A, TIGIT, TJP3, TLCD2, TLE2, TLL1, TLR3, TLR6, TM4SF20, TM7SF2, TMC4, TMEM102, TMEM121B, TMEM151A, TMEM200A, TMEM38A, TMEM45A, TMEM45B, TMEM52B, TMEM63C, TMEM86A, TMOD1, TMPRSS2, TMPRSS6, TNFRSF14, TNFSF15, TNN, TP53INP1, TPGS1, TRABD2A, TREH, TRERF1, TREX2, TRHDE, TRIM2, TRIM31, TRIM36, TRPC1, TRPM2, TSGA10, TSPAN10, TSPAN13, TSPEAR, TSPYL2, TST, TTC39B, TTC9, TTR, TUB, TUBA1A, TUBB4A, TUBB8B, TXNDC16, TXNRD3, UBE2L6, UCP1, UGT1A4, UGT1A6, UGT2B15, UGT2B17, UGT8, UNC50, UNC5B, UPK1B, USH1C, UTS2R, VASH1, VDR, VEPH1, VILL, VWA5B2, VWDE, WDR31, WNT11, WWC3, XIRP2, XKRX, YBX2, ZFHX2, ZFP41, ZIC4, ZNF114, ZNF165, ZNF219, ZNF223, ZNF280A, ZNF358, ZNF385B, ZNF554, ZNF585B, ZNF610, ZNF703, ZNF846, ZNF853, ZSCAN18, ZSWIM4
Column: mmc3.xlsx-Suppl_data_2-name

Paper: PMC13693114
